Paper: PMC4494935
Source: Rummagene, which extracts columns of genes from supplementary tables. Genes are given as human symbols even where the study used another organism, and not in the table's order.

Column: oncotarget-06-12234.nxml--Protein
Caption: previously validated in other cancers were used, as cutoffs are not established in sarcoma (**Appendix 1**)  IHC ThresholdsARcKITcMETEGFRERPRHER2PD-1PD-L1PDGFRAPGPSPARCTLE3TOPO1TOP2ATUBB3ProteinERCC1MGMTPTENRRM1
Genes (14): PDGFRA, PGP, EGFR, SPARC, RRM1, ERCC1, MGMT, ERBB2, CD274, TLE3, TUBB3, TOP2A, PTEN, AR
